Paper: PMC3484676
Gene lists read by software from the paper's tables and supplementary files (Rummagene). Names were converted to human gene symbols, whatever the organism studied; row order is not kept.

Column: supp_2.11.1459_TableS8.xls-PI3K_Akt-Unnamed_3
Caption: Supporting Information
Genes (10): AKT1S1 ILK JAK1 PDK1 PFKFB2 PIKFYVE PTK2 PTPA RPS6KB1 RPTOR
